Paper: PMC3541680
Gene lists read by software from the paper's tables and supplementary files (Rummagene). Names were converted to human gene symbols, whatever the organism studied; row order is not kept.

Column: v1.xml-Table_2-Gene1
Genes (14): CSK, GFI1B, ADORA1, PBX1, TLR4, OPRM1, CYP1A2, ST8SIA2, ITGA1, PRKN, GJA1, TSPO, CSMD1, PLCB3
